Paper: PMC6626021
Gene lists read by software from the paper's tables and supplementary files (Rummagene). Names were converted to human gene symbols, whatever the organism studied; row order is not kept.

Column: 41467_2019_11139_MOESM6_ESM.xlsx-Dataset_4A-Unnamed_10; 41467_2019_11139_MOESM6_ESM.xlsx-Dataset_4B-Unnamed_6
Caption: Genes encoding some of the components of the NADPH oxidase 1–**4**  Supplementary Data 4
Genes (5): NOXO1 CYBA NOX3 RAC2 RAC1

Column: 41467_2019_11139_MOESM5_ESM.xlsx-Dataset_3-Unnamed_3
Caption: discovery rate (FDR) significance, possibly due to the low number of analyzed samples (Fig. **3**)  Supplementary Data 3
Genes (2209): RBM46 TRABD NEIL2 AFG3L2 ARHGAP15 SH3PXD2A TAS1R1 FASTKD5 FNDC3B CDH18 ZNF707 SLC25A34 COPS7B IST1 PTK6 KRT72 EMC4 APBB2 CETN3 MRPL13 CACUL1 GRK5 FUT6 TUBB2A CNIH3 DIRAS3 TEAD1 FBXW7 EVPL RGMA CTNNA2 RILPL1 TMEM164 CDYL GJC1 SLC37A2 EDC3 TMEM184B STXBP4 HMGN5 ULK4 PRKG1 SYN2 KMT2B HK3 PHTF2 BICRAL TRPM8 CYBC1 RREB1 C1GALT1C1 GTF2B CADM1 MEX3A ATRN ROBO2 VIT SLC51B CACYBP RAMP2 SH2D6 PDIA5 CAMKMT TTLL10 LRRC20 HTT GRIP1 HPRT1 OLR1 RNF14 DYNC2H1 VARS2 SUMF2 DCUN1D3 F10 ADAMTS16 NKAIN3 OR5D16 MTSS1 AP2M1 SEPHS1 NEMP2 TASOR ATP6V0D1 UNC5B STAT3 ZNF311 SCUBE2 GDF9 LRP6 SCARA5 GALK2 PELI3 NAALADL2 MMEL1 ST3GAL1 KIAA0513 DDI2 ATP6V0E1 GAS2L1 ADAMTS2 HDLBP SPSB1 ARHGEF28 CACNA2D4 CMTM7 ZBTB38 IPO9 FUT8 NXPH2 COL25A1 WDR25 IQANK1 ASAP1 KRTAP10-3 ELL2 EGFL6 EPHB4 MAP3K4 FUT4 TMIGD1 PACS1 SULF2 MSX1 KALRN SPEF1 SMO RIN3 ITGA11 SSR1 ZNF549 MARCO ABLIM2 FKBP10 PIEZO2 CELF4 SBK1 NPAS2 ABL2 KLHL7 CYTH4 GNE SIGLEC7 SREBF2 PLG ANK3 ADRA1B THRAP3 RIMS4 THEM4 TMPRSS3 CYB561D2 COL22A1 C1QTNF12 FBN2 PITX3 SLC4A1 RNASEH1 PLOD2 HAUS6 SLC38A1 TAGAP TSPYL2 MARK4 POTED HOOK3 ARMCX2 TSC2 AKT3 SGF29 MGAT4C BPIFB1 CNTN4 CLSTN1 TPBGL G6PC1 WBP2NL HDDC3 FOXO6 CPLANE1 RFC5 PRX CALN1 CNGB1 ADGRG2 SWAP70 NECAB1 AP3S1 GP9 C6orf136 NOM1 EPHA6 IL2RB AMDHD2 TIMM10B ZNF800 SCML2 CCM2 FLOT2 INSR ZBTB17 AKAP1 PLXNA1 SLC7A1 SPECC1L RCN1 HSPA1L TET3 ACYP1 KDM8 SEC23B OBSCN RABGAP1 ZBTB5 ARSG MICALL2 AOPEP PCBD1 KLK13 ULK1 RHBDL2 ANGPTL6 ARHGAP11A OR2M4 ZFYVE28 MACF1 HOXC9 TMEM229B ACADS UBE3B PSMC3 C12orf56 CHL1 MACROD2 FAM110B ZNF251 ZBTB4 CWH43 ODF1 TCAF1 RAB42 TDRD5 PRKDC KIAA1549L TALDO1 BDKRB1 FMN2 HDAC5 CASZ1 CHD6 ZC3H12B TRIP10 LGALS2 SPAG16 DAAM2 PRPF40B ADCY8 MAP2K5 NT5DC1 CNTN5 OXR1 IL17C GTF2E2 SCAND3 RAB44 TMEM9 ANXA6 DOCK6 ARTN WNT16 HYAL4 ILF3 EIF4B NCK2 GRIK4 CNNM4 KCNH1 HERC3 MAP1LC3B LCK CAGE1 POR ASCL5 ANKRD62 PPP1R9B IRF4 SAC3D1 FKBP8 SPON2 GLIS3 COL4A1 CFHR1 RHOB FER RBM15B ABLIM3 ATP2A3 SPTBN1 APBB1IP C11orf86 ADARB1 TERT ALOX5 GATB CHCHD3 TOX3 INTS15 BRD3 RNF41 N4BP2 GPLD1 MAML3 HUWE1 PTK7 WNT7B PLK5 SMARCA2 DAP3 GMDS MOK PITPNA DPYSL5 TTC23 GLYATL1 CLNK GDPD1 STOX2 EXD3 RBFOX1 DCLK1 SLC9B2 LRP5 NDNF MMGT1 RAI14 PALM2AKAP2 PHYKPL STT3A LMAN2 AVIL LMF1 C17orf67 GRTP1 BCL2L11 CFAP206 RAD54L2 PPP2R5C AGFG1 TP53INP2 GRID2 ABCC1 HECA GRAMD2B CPVL FUNDC2 PRMT8 PRKCSH RPL34 RCAN1 IGF2BP1 BEST4 UNC119B USP19 RPL18 DNMT3A TRAK1 SH3KBP1 JUN SRL FAM3A KYAT1 PTGR3 CACNB1 BRD4 FTO GTF2A1L CRCP TENM4 GPR137B VWA3B SLX4 RAD51B COMMD7 GALNT6 ATF6 DDX19B PAPPA2 NPRL3 RNF212B ARHGEF10L ACSS3 E2F5 NME9 NBDY SOSTDC1 CSNK1G2 ARHGAP42 BNIP3L BCAR3 SORBS3 ACTN2 UBE2U RAP1GAP2 MIPOL1 TBC1D14 RBMXL2 PWWP2B SACK1A FGF11 PDSS2 CNR2 BRD10 MRTFA ZNF33A EBF3 CLEC4F EIF3B DNM2 TFR2 FAM228A PSMD9 RDH11 RGS7 SORT1 CCDC40 MEGF10 NEK11 ESRRB ANKRD42 ENGASE DLGAP4 LMCD1 ANKRD28 HOXD10 HDAC4 BACE1 DMRT2 NXPE1 TMEM240 IRF2 C1orf159 DCAF15 PIN4 ZBTB35 CA10 RGS20 WNT10B CNGB3 GALR1 ITGBL1 ITGB2 GCHFR ANKRD2 MRPL23 ARGLU1 APOC1 LPO INF2 KCNS1 B3GNT3 FOXK2 MPIG6B PLAGL1 FBRS CEP104 GSTM4 GALE RAB9B ENTPD4 KIAA1549 TRPM6 GPR37 DDAH2 NCOR2 ACTR3C HAND2 USP11 CLIC6 XPO4 SLC35E2B RANBP1 NFYB MCM6 SPSB4 CCDC134 FOXP4 LYPD1 RRBP1 BFSP1 TEDC1 ASXL2 RHOBTB1 RCC1L MAP3K11 SORD MBD2 DNALI1 PLEC RFTN1 ZSCAN23 TAFA5 IFT122 SRPK3 BOLL PRRX2 DNAJA4 PRKCH KCNK9 ABHD16A ERVV-2 SSC4D NOCT FAM174A LIMD1 RCSD1 CYP3A5 NAGLU CORO1C NFATC1 CUX1 RYR1 JUP LRRC37B SMU1 AGAP1 TPD52L2 MTCL1 STAT2 LTK ENTREP2 RBM23 CNPY1 SALL3 FLNB SYNGR1 TNFAIP2 PHLDB1 KCNG2 MIEN1 PDGFRB NIBAN2 GABRG3 NDUFB11 DCXR CDH26 ARL6IP4 RGS5 TLN2 C1orf141 LRRFIP1 GRID1 R3HDM4 KIF7 PXDNL GORASP2 ABCC10 CD7 GOLGA3 IRF8 SLC15A5 PEG3 TYW2 H3C6 ZPBP SHISA3 MINDY3 KRTAP19-1 HECW1 CACNG1 TANGO6 EIF2S2 C8orf34 XXYLT1 JAML CYB5D2 PTPN13 FN1 ZC3H12D GMPR CFAP221 JMJD1C ABTB2 FAM20C ACHE USP36 SCRIB TCF20 PDZD4 CPNE2 ERC2 NUDT3 SLC9B1 PHF21A STK26 MICB REPS2 FBXO42 CPLX1 SLC27A3 ACOT11 MPPED1 ARMH3 CRB2 ZNF414 MRC2 PLCH1 RET NRM PRR5 RSPO4 BOLA1 TRAF3 TULP4 MYO15A CCDC136 UNC5CL CERS3 ESX1 GAS7 IQGAP1 NALF1 TAOK3 CACNA2D2 PALLD KCNMB4 SMARCA5 CABCOCO1 TMEM219 ANKRD13D ARL10 RASA3 ADCY2 WNK1 ZNF592 ZNF471 ZNF526 DYRK4 BIN1 WNK3 GRIK2 SSU72 FBLN2 ADRM1 TSPAN4 TNK1 NINJ2 MCMBP SLC41A2 CEP43 ARHGAP22 KIF18A MYLK SMCO4 COA1 SIRAL2 ANO7 ASB18 SDE2 RSRC1 GNAL IPO4 PRKCB EFHD2 TMEM125 PEG10 SRRT PPM1L PIGK WDFY3 MTA1 NSG1 HAL DRC4 LRMDA RANBP17 SOST ASZ1 ZNF234 MAPT GPR160 SEMA6D CTNNA3 ZNF618 KCTD1 SPRED2 DAPK3 KCTD8 CLSTN2 EVL GABRB3 LILRB1 FAM53A SPIRE2 FGFBP1 ZNF879 REG4 INPP5D KDM4B HPS4 COG2 ATP9B IGF2 PIAS4 GPR63 AHRR ULBP1 CDK3 MYF6 FBXO16 MIPEP AQP5 ITGB4 SLC38A3 PHF19 ANKRD26 GALNT9 USE1 SLC12A7 ATXN1 POC1B SMOC1 ANKLE2 ANO3 LRIG1 FAM124A TGM5 GLIS1 SLCO5A1 ACOT12 KAZN PPIE SRRM2 TPO KIF26B PDGFA ZNF57 PMPCA RFNG ENG PRSS8 TRIM66 OR51F2 SEMA4B ABCB9 CDCA5 LRP11 KCNAB2 GPR101 PCDH17 ZPLD1 ABCA9 SLC13A2 EXOC7 PTPRU NDRG2 ICAM1 AGBL1 ABCC5 GCNT4 LMX1B FBXL16 DENND11 MYL5 GRM4 TMEM63C SOX3 MKRN2OS BRICD5 RRP12 SLC9D1 KIAA1217 PGLYRP4 SLC44A1 DOK6 CERS4 TOR1AIP1 MCTP2 CCDC117 RPS9 WIPF1 ZP1 NEDD9 CEP250 HEBP1 PYCR1 PCDHA1 FAAH KRT20 SLC39A11 GNA14 COMMD3 VWA1 CLIP2 SLC7A8 SLC9C1 ACOT7 NT5M MANSC4 CHAF1B MED17 TRIM10 ZNF180 LPCAT3 VIPR1 LYPD8 MINPP1 RADIL NEURL1 PIR MAS1L ADGRF3 NR1H3 HS3ST2 SPG21 SGMS1 B3GALNT1 CLDN11 MECOM FAR1 GDF7 PHACTR1 OTUD7A BLOC1S2 LMAN1L LINGO3 MLLT1 CTIF TCF7L1 BDH1 ZIK1 SLC7A9 TEKTL1 PIEZO1 GZMM CAMKV BLACAT1 TSC1 CDH8 SLC20A2 OSBPL5 HINFP ELMO1 TPCN2 SIGLEC15 PCF11 SSH1 NOTO TJP1 WNK4 HOXD4 FABP3 FBXO17 CCDC17 ACSM3 GCNT1 FARP1 CHLSN PRKCE FAM107B FBXO2 NAA60 EVA1C SPECC1 PHLPP2 GUK1 NFASC SLIT1 LAMA1 DNAH11 ZBED4 LRRN2 SACK1E IFFO2 GDF11 WDR6 FAM120A AIFM1 C7orf25 TMPRSS4 KREMEN1 ZCWPW1 SHOX2 NEDD4L H2AC1 ZNF479 PIWIL3 HLA-DQA2 B4GALNT3 PITX2 PPP6R2 C3 SMAD4 MTUS1 UTP14A EXD2 IQCC MED13L CHPF LTBP1 GAL3ST1 BMF TMEM132D TMEM259 IRS2 RAB40C ZNF394 SNCAIP LINGO2 LENG1 RUNX1 PPP2R2D PIANP PBXIP1 RORA EPB41L4A GNRH2 CCDC51 DCT FYN HLCS COG8 DTNA AGXT SKOR2 TAT ARL5B MCRIP2 CYP2S1 CARM1 ATP2B2 ERN2 WWOX CERS1 NRXN3 PLEKHG5 EHBP1L1 FCSK FUCA1 SLC23A2 ABHD3 ASPNAT ST6GALNAC3 PAX8 ACAD11 ZDHHC1 YEATS2 TEX2 NBEA WIPI2 GPR158 SLIT2 VCL RGS12 PPP4R4 SUGCT TFDP1 SLC16A3 UBTF NLRP5 IRS1 PLXNA2 PRODH B3GALT4 CFAP410 UPK1B CFAP61 SH3PXD2B SNRNP40 EPHA3 GAL3ST2 SIVA1 USP34 ZSWIM4 STPG4 TG ZNF516 PMEPA1 TRPM4 CKMT2 OR2M3 BIRC6 KATNIP UGT2B15 XRCC5 CSF3R SLC29A4 PTGDR2 NUDT2 VPS13A ZNF354C DEGS1 SLC24A1 NCOA7 SFXN5 CACNA1E MTHFD2 CDK12 MEGF8 CDH13 ZNF334 IGFBP7 FNIP2 CABP4 PRRC2C SLC25A46 PLEKHG3 GPIHBP1 GOLPH3 GPR155 EPS8L1 MMP13 SLC14A2 SFI1 PRDM11 DEAF1 UGCG TTYH3 ORAI2 FNDC8 AGPAT3 CKAP4 OR10H5 ACACA NR0B1 MYO1E PRKCA SPG7 SPACA1 PON3 PACRG MAN2C1 TFPI MGAT5B ERICH6B ZNF518B MAPK13 ARFGAP2 CDCA4 PAPLN NUP210L TSTD1 KCNMA1 SKI DCPS NSD1 PIK3R2 MID1IP1 SLC35F6 EPB41L5 ITM2A LIMS1 ZBTB20 FCHSD2 PLCL1 FOXK1 SYT17 KNDC1 TGM4 DCTD ATP13A5 SAMD11 SH2B3 BATF TAB3 EIPR1 KCNN2 ISOC2 FHL2 KDM4A EEPD1 PRSS22 CENPS-CORT CDKN1A COMT ECHS1 URGCP IQUB UBA1 ASIC3 ANO2 MYRF MTMR3 OLFM3 SPMAP2L RASGRF1 IQSEC2 ATP11A MICAL3 GATA2 CSNK1G3 ADAMTS4 SPOCK1 CSTF2 GRIA3 GCOM1 NDP SNX2 LYST ATXN7 EFHC2 GABRA6 HK2 SMG5 ZNF778 TOLLIP HIC1 REEP3 GDNF TM9SF4 SLC22A4 DNM3 ODAD1 H4C12 CTTNBP2NL NTN5 COQ10B VPS4B LGALS12 MORC4 CTR9 PHIP TTL SNX25 TGFB3 CABIN1 CLN8 ATP9A SSRP1 RGS19 DAB1 PRSS23 UBR4 CFAP74 EPHX1 SNX29 CRIM1 MLPH ATF7IP2 CAMTA1 HLA-DMA SLC19A2 NADSYN1 OR5M8 PTPRR AP5M1 RNF43 BCAS3 MLNR GTF2IRD1 IGSF1 BRSK2 RPS6KA3 HINT1 PPARG GLMN UBXN1 ACOXL NFIB NFIX GALNT17 CBR4 IGFBP3 EXT2 SPARC RERE IGSF6 BCAN COL27A1 MED12L SOX11 CIMAP1C ADAMTS17 MAGED1 ENTREP3 ARHGEF15 PRR19 KRT34 POLA2 AANAT PTPRK PPP1R1B AKAP6 NXF1 PEX1 LSM14A ZHX3 IGSF9B PTPRN BMPR2 CPN2 CRADD HES5 C1QL2 IQGAP3 DIO3 ICAM3 TBC1D22A EVPLL MPV17 C14orf132 DLGAP2 SH3RF3 PLPP5 GALNT14 IL1RAPL1 TMEM167A ONECUT3 MAP2K1 DAPK1 SLC27A1 CLXN VRTN DRC5 CSMD2 TMPRSS7 MRPS5 AGAP2 ATP5MF-PTCD1 HLA-A L1CAM CCDC88A DOCK1 TELO2 PRUNE2 DMAP1 AKNAD1 GPD1L CYTL1 IRX2 LHFPL3 JAM3 OTUB1 NDUFA9 PEBP4 CYREN DUSP21 KCNQ1 LAMA3 AHCY FAT1 SIM1 FBXL19 PRIMA1 ASIC2 HLA-DPA1 IMPDH1 IGDCC3 PFKP FOXJ2 MIDEAS DENND6B APOL2 TRAPPC12 TBC1D1 SNRPA1 JADE2 CLRN2 MRAP2 POLR2F MTIF2 ZNHIT2 CCSAP USP44 FGGY TNS3 CACNA1S SGCA ZNF83 ATG12 P2RY2 AFF3 FBRSL1 PUM1 LDB2 DCP1A LAPTM4B WSCD1 OCLN LOXHD1 PTGIR MT3 OR56A4 ITPR1 ADAMTS8 SUB1 PHF5A PTPRA DTNB AXIN1 CACNA1G DLX1 COL4A5 TLX2 TMEM80 NPPA RIPOR3 SLC30A3 UBN1 C1RL CASK CCR4 ST14 NCOA3 CASP8 MYT1L TECPR2 LPIN3 DXO TPTE ZC3H3 MAGEB4 MTCL3 ECE1 NES GTF3A ATP6V0A2 NCK1 ABCC8 CXXC5 MUC7 SIX6 VAX1 SHANK2 ARMC3 PNPLA3 FASN SLCO3A1 CTU2 SPIRE1 TMEM184A GNG8 HLA-G ZNF81 ANGEL2 MSRA FPR1 KRTAP2-1 FRMPD4 NLGN4X MYLK4 TIMM50 MPST CYYR1 PGPEP1L ASS1 AXL ABI2 HTR7 FAM43B MAPK14 MAGI2 NMNAT3 SNED1 KDM2B LCE6A GDF6 USP35 TFE3 MID2 RYR3 KDM3B ZDHHC18 ADIPOR2 ZFPM2 LDB1 CFDP1 STARD10 ATL3 SEC16B NFATC2IP MAN1A1 CRYBG2 NAA10 FPGS BMP7 RUNX3 ARAP1 FOXN1 SYNE3 PLD1 PPARGC1B NPAS3 SNRPN ANKRD11 CLCF1 ABCC12 AP1S1 HFM1 AP2A2 CCDC60 ZNF266 REXO1 TRIM36 PDILT SLC23A3 COL4A3 RPTOR RPS6KL1 ZMAT4 PCDHGA1 ACYP2 CBX2 MRPL43 ZNF630 MICAL1 GRAMD4 CD8A ZNF185 SHANK1 CHM NELFA ALX4 LSG1 KRT13 ALDH3A1 KCTD19 CDC42BPG MTIF3 ARL6IP6 ALDH3A2 LMO1 MUC1 PFDN6 ST8SIA1 AEBP1 CELF1 TNNI3 RGS16 TONSL ZNF692 TMPRSS6 SLC22A12 DAGLA IGFBP5 RALGPS1 TLE3 TFAP2E SLC17A3 ZNF470 SLC22A11 NKAIN2 RBM42 ATG4B CLCN5 MAPK10 NHLRC2 PDE6B PLLP CYP26B1 AMPD1 MTNR1A PDE8B SLC35F3 SYNGAP1 SLC22A1 FGF6 DNAJC5 FGF12 ARHGEF2 HCN1 PHYHIP EMC10 KSR1 ADGRB1 MED27 HOXB3 MAP2K3 TNXB MYH14 SORCS2 VAV2 SF3B2 OPN3 ARMH1 GFRA1 GNAS CPQ FLT3 ZNF213 TBC1D22B EPCAM MAPK15 PEX14 DZIP3 AHNAK2 GPR143 FA2H GSTP1 KRABD3 HHAT MIER3 KCNJ12 CNOT12 TAF4 ENDOD1 HIVEP3 TSNARE1 RHOC SMARCA4 WRAP53 PLPPR1 FAM81B BTBD2 ROBO1 ACADL ZNF703 PSMD6 GPR174 RHBG CCDC9B BLTP3A GPR26 TMEM217 RASGRP4 TAF7L ITPK1 NRXN1 GLI2 RHBDD1 GNAI2 GFUS CTDP1 TENM2 GRIN2C INO80B GDF15 HLA-DQB1 OR7G2 ITIH5 PRR5L GXYLT1 CDT1 TCEA3 SOX15 AGPAT4 DEPTOR ELF4 WARS1 ERICH1 CARD11 CYP2B6 ARHGAP1 AIF1L POLE PLEKHM1 FGFR4 ATP8A2 SLC25A38 PPIL2 PRSS55 KCNIP4 UBE2QL1 KATNAL1 MCF2L2 DIS3L2 DNAH17 ACD ENO1 TACC2 DPCD SLC25A29 BCAS1 ZKSCAN5 ST18 WFDC1 VDAC2 HRK HCRTR2 SP7 PLEKHD1 INPP5F EFCAB9 EPS15 PRDM16 STK10 USP24 IFT140 RBFOX3 AMZ1 DICER1 SCML4 TMEM14A MS4A15 ITGAL FBXO9 HPCAL1 ZEB2 COL8A1 CYP27C1 PIAS2 GNB1L PDGFRL NXN PRKN FHOD3 FDFT1 CBLN3 PDIA2 SYCP2L ZNF638 ANKAR SQLE IL15 ZFP42 NAP1L2 SLC19A3 PCED1B SNX33 LMBRD2 RAB1B MAEL GEMIN2 STAG1 SLC25A37 AFF2 THBS3 UNC13A GPATCH8 RD3 ZNF785 PLCH2 RPS6KC1 EFCAB7 HOXD3 DQX1 DRG2 BMAL1 BEST1 NAT16 CSGALNACT1 NUP62CL ZFPM1 UMPS GSTZ1 MTHFD1L RNF216 TGFBI JARID2 DIP2C LGR5 TMSB4X ACSL1 SLC2A8 ATP5IF1 AK4 MROH8 PLXNB2 C1orf105 IGF2BP2 VAC14 CCDC190 TRIM60 SHPRH HDGFL1 FKBP7 ISY1-RAB43 PLA2G4E TSHZ2 TFAP2A TRAM2 UVRAG FEZ1 PROX2 PLXNA4 IL6 UBQLN2 CHMP6 WNT4 TAS1R2 RSPO2 B3GNT7 UBE4B GMCL2 MRNIP CREB5 APOD CEP126 B4GALT2 VPS26C RTL4 DGLUCY NUDT13 FBN1 RBPMS PLCL2 DCHS1 WDR24 ALDH3B2 PAX2 NFKB1 PHAF1 DIAPH2 HIP1R CHST10 ARHGAP12 CMIP BLCAP SULF1 PPIL3 TTC7A CIMIP2B PCNX3 CYBA NFE2L1 GLI3 EMD CEMIP NOS3 CDC27 DNAJC8 OLFM2 PPM1H SMG6 CBFA2T3 HCFC1 DCUN1D4 FLT1 RNH1 MMS19 CYTH3 ZNF90 ZNF114 RNF225 ZNF503 NR2F1 CTPS2 PCNX2 PIH1D1 GPM6B CFAP157 DCDC2C GNA15 PLEKHG4B TCF15 HSD3B1 TMEM131 LPAR3 SOX30 PHACTR4 MOBP SSBP3 SYCE3 CDK10 DNHD1 FMNL2 SERF2 POU2F2 OPTN PYGO1 MLXIPL SLC35C1 GATA4 ENTPD3 NMT2 HSF5 SH3TC1 FLRT2 SMOC2 MND1 BRD1 GRIPAP1 SHROOM4 RAPGEF4 TMBIM6 CCM2L XAB2 FREM1 CARMIL1 NBPF8 THPO HAUS7 RASAL1 RMND5B ZSWIM9 TBXAS1 CCDC106 SNORC CSF1R RFLNA DNAH10 NOP9 ANK1 PC IGF1R CSNK2B MGST1 PCDH19 NUCB1 PBX2 BTBD9 GDPD5 MAGEA8 PGAM2 LMO2 ABCC9 CAPN15 SYT8 PCLO CHST11 CACNA1I ZNRD2 UPF3A WNT5A TRERF1 RPS6KA2 MEST UPF1 ACAT1 CTBP2 NCOA2 PPP1R27 DPF1 NKX2-5 ABR OAZ1 EFNA5 KYNU DNMT3L HSPB7 BRF1 HTR3A C1orf198 COL4A2 NFIA MAFK ZNF10 PARD3 AMMECR1 DSCAM VWA8 C4orf36 MEI1 FAT3 CD164L2 DCTN4 TOM1L2 HERC2 DTWD1 ZG16B PTPRN2 ACSL6 COPE NTM SKOR1 CEP295NL CIMAP1D CACNA2D3 ADAM29 FSD2 GLRA2 OSBPL8 TTC39A ITIH6 D2HGDH SFRP2 TPPP PAX7 MON1B AGO1 NR3C1 COL14A1 CCDC149 PPM1K MCHR1 ODAD2 GUF1 FAM174C SATB2 BCL9L AMER2 RALYL PIK3R5 AJAP1 PKD1L2 TRIM5 ADAMTS18 PXDN ATXN10 SLC25A28 TRIO KLF3 MARVELD3 SYT10 C1QTNF2 SLIT3 SGO1 CAMKK1 PCYOX1L MERTK DLGAP1 GARIN5B OPCML OR6B1 HERPUD2 CBX5 DENND4B PRKCZ DOK1 ABCC4 CERS6 SERPING1 ARRB1 KCNQ2 ADAMTSL3 SEZ6 MCF2L PGS1 TRIM50 GABRD SLC5A2 MAP3K7 DNAI1 NFATC2 CUL4B NRSN2 GABRG2 C19orf67 TMEM64 TOP1MT BRSK1 MORF4L2 CYB5R5 KANK1 ZNF485 IGFBP2 ATG9B RBM20 METTL13 DEFA1 NPTN RIMS1 CDK14 OAT EXOG SPATS2L C16orf86 MVB12B CHGA COPS4 STARD8 ELFN2 LMTK3 PROKR1 ZNF804B TBCD MICAL2 MPZL2 DLG2 SDCBP CDKN2AIP MCM9 TFPI2 FRAS1 FMN1 POFUT4 DHX16 PROS1 FCRL3 B4GALT4 RRAS2 TBX15 MBNL3 TIMMDC1 CEP112 GGCX NRXN2 TOE1 CPA5 IQSEC1 MYO5C KCNMB2 ATF6B H4C8 EP400 ERVMER34-1 ANTXR1 PTPN18 DLG5 TBC1D8B OLFM1 ZNF138 GPC5 OR52B6 SPINT2 CDK18 WDR45B KLHL17 MIXL1 DECR2 TMEM187 LRRC4B GRIN2A PTCH1 TSC22D3 MEGF6 PRKAG2 SPMIP2 LOXL2 AVEN SLC8A2 ATP7A FAM181B TARBP2 EXOC4 EPX HSPA12B PEX11G PTAFR RAB39B GBA3 POFUT2 PARVA STEAP2 PRKAR1B PARM1 VNN2 FIGNL2 HYI ERFE WDR88 FREM2 KCNC4 FKBP6 UAP1 SYCN ECSCR TMEM89 MYT1 CHCHD6 LIX1 KLF15 AHCYL2 DEPDC5 UBXN10 ENDOU ARL3 FHIP1A AAGAB USP42 SUCO TMEM128 KAT6A RABGAP1L PSMA5 E2F3 HECTD4 RANBP10 SAPCD2 BCOR ZBTB9 CRIP2 ZNF75D SULT6B1 NFIC ARID1B CTSW KLHDC8A GNPNAT1 PPP1R13B MAL2 PPP1R36 FAM89A CUX2 IQCK MAD1L1 ANKH GPR19 SDHD PRR14L GPR6 TSPAN6 GLUL SLC24A3 NTF3 FAM78B CACNG4 NOL4 PTDSS2 BTBD7 RASD1 PDE4C EDN1 RTN4RL1 MYO18A NPTX2 TMEM51 GALNT16 FZD7 DHX57 BAZ1B DIXDC1 MOG OSBPL10 ARHGEF10 EMILIN2 NPDC1 SLC6A19 KANSL1 ITGAE LOXL1 MCC SLC25A35 DISC1 AP5Z1 DDC KRTAP5-1 CENPM INPP5A MOB2 HMGN1 GCNT2 MORC2 CFHR4 TESPA1 MTUS2 SPATA13 SHTN1 GALNS SHISA9 AMT ST3GAL4 ACSS1 KLHL6 PIK3R1 CCNF ARHGAP27 DACH2 SBNO2 CD81 GIPR PHF7 BBC3 ATAT1 CSDC2 PLCB3 XKR4 TTPA SAR1A HTR1D ECE2 OGDHL TMEM179 MINAR2 CHTF8 WRAP73 GPX1 POC1A MUC2 CRACD ARHGAP10 SGCD PSMA4 RIT2 KCNB2 MITD1 LRATD2 ENTPD8 UBR3 TP73 ARHGAP45 SPTBN5 THRA CNN3 NISCH ELFN1 TXNRD2 EPHB1 DNAJC19 GRM7 TBXA2R PLAAT2 DTX1 VSIG8 STMN3 NDE1 SLC7A6 CYTH1 MRAP PDE1A SPMIP7 CENATAC GML PDK2 CRHR1 LONP2 ZDHHC14 SLC67A1 CACNA1H DHRS12 ERBB3 SETDB1 ACVR1B VGLL4 ORAI1 SLC12A6 ARL2BP KIAA1614 CCNJL LAMA2 MYO1A SLC9A3 CDC20B GNG7 ADARB2 C20orf204 STK32B LLGL2 ZNF12 EPHB6
